Paper: PMC12365506
Source: Rummagene, which extracts columns of genes from supplementary tables. Genes are given as human symbols even where the study used another organism, and not in the table's order.

Column: mmc1.docx-7-Genes
Genes (7): TDO2 QPRT IDO2 ACMSD TCEAL1 IDO1 IL6
